Gene lists read by software from the paper's tables and supplementary files (Rummagene). Names were converted to human gene symbols, whatever the organism studied; row order is not kept.

Genes (13): ATXN3, BAP1, JOSD1, JOSD2, MINDY1, UCHL1, UCHL3, UCHL5, USP11, USP12, USP19, USP46, USP47
Column: 41467_2026_76751_MOESM4_ESM.xlsx-Fig_2G_and_Supp_Fig_3_MALDI-Unnamed_18

Genes (14): OTUD6A, OTUD6B, USP13, USP14, USP22, USP26, USP29, USP3, USP33, USP35, USP39, USP40, USP48, ZUP1
Column: 41467_2026_76751_MOESM4_ESM.xlsx-Fig_2G_and_Supp_Fig_3_MALDI-Unnamed_25

Genes (9): ACTMAP, EMC8, EMC9, GUCD1, MINDY4, MPND, MYSM1, OTUD7B, USP51
Column: 41467_2026_76751_MOESM4_ESM.xlsx-Fig_2G_and_Supp_Fig_3_MALDI-Unnamed_34

Genes (8): ATXN3, PRPS1, PRPS1L1, PRPS2, SH2D3C, USP11, USP30, USP5
Column: 41467_2026_76751_MOESM4_ESM.xlsx-Fig_2G_and_Supp_Fig_3_MALDI-Unnamed_41

Paper: PMC13572447
